Gene lists read by software from the paper's tables and supplementary files (Rummagene). Names were converted to human gene symbols, whatever the organism studied; row order is not kept.

Genes (1214): TSLIG2, RNF175, KANK1, NEFM, HSPA5, CCDC181, DDX27, NPY, SOBP, PELI1, IFIT5, H1-10, OSBPL8, ARHGAP15, HAPLN1, TMEM192, DUSP2, SPEN, EIF6, PSMC6, ZNF121, NOC3L, EIF3H, UBE2N, DDIT4, ST8SIA1, MYC, ZNF595, SRGAP1, PDE4B, NELFE, SPSB3, XYLT1, BTG1, TSHZ2, ERC1, NAA15, ITM2A, LEPROT, EIPR1, SLC25A17, COPB2, GSPT1, SCAF11, TCEAL5, LMO4, CDH13, DXO, GRB2, GDF11, ERGIC2, BLOC1S6, MRPL21, DIAPH2, PRPF18, NOL11, ZNF184, KIFAP3, CDK1, ARC, CXADR, SRSF4, BLZF1, TMEM51, HSD17B7, GKAP1, TMA16, MRPL3, SLBP, ARRDC3, LSM8, TCF7L2, COX11, OLFM2, GHITM, ST6GAL1, CFAP36, MACO1, ARF4, TMEM167A, FAM171B, KRAS, MAFF, TOP1, PLCG2, NLGN4X, YTHDC1, XPNPEP1, PSMB1, RUVBL1, CPNE3, CMTM6, MGARP, NDUFS2, PPP1R2, CWC22, DHRSX, G3BP1, CCDC50, PDXDC1, COL9A1, PHF1, RNF8, SATB1, NDN, UBE2E1, SOX12, CERS6, ZNF704, ETNK1, TMCO1, WDR74, LBH, GLO1, COMMD2, PEAK1, NT5C3A, TAOK3, ORMDL1, ATF1, TSEN34, LYAR, SOD3, KCNIP1, SLIT1, CCN1, CPNE2, FAXC, NAF1, KLHL28, MTRFR, MRPL44, PHF20, SUSD4, RLIG1, TIAL1, ATF4, WSCD1, ROBO1, ASAP1, SEC63, JMJD1C, SALL3, PLEK, BDP1, USP34, CHD1, PPP1R10, CLGN, KHDRBS3, ETV5, SEMA5A, FAM181B, CCNC, ROCK1, LRPAP1, DMRT2, DHX15, THAP2, SNW1, PSMB8, NUP88, PDIA6, TCEA1, PRTFDC1, ALDOC, UQCC4, CDC123, FAM184B, JRKL, KLHL9, MED17, TPM2, ANTXR1, UTP18, ZNF503, EMP2, CHORDC1, UQCRC2, NFYB, MCPH1, LMAN1, RGS17, NRIP1, TAF11, MZT2A, ARMCX1, NGDN, KAT7, MAD2L1BP, MYDGF, MTHFD2, ACVR2A, DDX3Y, KLC4, P4HB, RNF139, DNAJA1, NRBF2, RAD23A, CEP63, CAV2, CSMD1, RARRES2, SNX14, TCEAL6, DPM1, USE1, TMOD2, WASHC1, TIMM44, ATP5F1C, LTV1, IRF9, BRD10, BAZ1A, MED30, EEA1, GIGYF2, BCHE, STAT3, CNOT2, EGR1, PNRC1, TMSB15A, FRMD4A, PDZD2, CACNG4, UBE2T, TOB1, SPRY1, NIP7, ISG15, SERP1, EIF4E, SLC38A1, PDGFRA, ACAT2, PTPRE, DHCR7, DESI2, NSUN6, TMEM33, BAG4, SMARCB1, SIRT1, EIF4A3, CDKN2A, PNO1, ABT1, MAP3K4, MED19, SAMHD1, SMARCE1, RNASEH2A, SPAG7, SOCS6, HSPA4L, LRP1B, SERTAD1, PPP4R3B, ANAPC16, BCCIP, SCN3B, CRLS1, ZBED5, KDM6B, XBP1, RSRC2, IFI16, TRAF3IP2, HSPA1B, FAM13A, TMEM107, RWDD1, CLK1, PDE4DIP, BASP1, CEP170, NKAPL, TCEAL1, MRPS35, NKX2-2, MTSS1, UBXN1, MRPL43, ERO1B, KPNB1, BRIX1, TACC2, TMUB2, RSBN1, ANKRD44, NABP1, IL13RA2, NOLC1, NIFK, SELENOK, PLK3, BCLAF1, GPATCH4, LAP3, DDX18, SDAD1, SHC3, CSAD, GNAI3, ZNF414, DAXX, INO80C, ANKRD49, APOD, YIPF6, ETS2, GOPC, CTNNBL1, SYNE1, PDCD7, NUP35, TM2D3, ETFA, FUNDC2, RAB1A, SLC16A7, MIDN, ZNF22, DNAJC7, GADD45A, FUBP1, UMPS, DNAJC9, HM13, SRSF7, BTG2, BTN3A2, H1-2, ARF1, ZNF385D, CSMD3, MARCHF7, KRCC1, ABHD2, TMEM163, IFRD1, TMOD1, GON4L, TRA2B, CCNL1, VPS26A, GATM, SLC4A7, APPL1, SYT6, DLGAP4, TSPYL2, KIN, BLM, CSGALNACT1, CCT4, STAG1, DPP10, PXMP2, TMEM14A, ATP6AP2, ZNF791, CHIC2, KLF4, HELZ2, DCAF10, TRUB2, USP16, CCL4, RSU1, THUMPD2, GTF2F2, JMJD6, RIOK1, SIAH1, TAF1D, MRTO4, KPNA2, ABI1, RABGAP1L, CTXND1, ZNF821, RALA, RIT2, MPHOSPH6, ZFC3H1, TCTN3, CELF2, PIGF, CWC27, TAF3, SGCE, AKAP12, MDGA2, BARD1, RBM4, CREM, CCDC82, GFRA1, MICAL1, PPM1K, GMNN, KIAA1191, CTTNBP2NL, SNRPB, SF3A2, POLR2C, GLRX3, MRPL14, FAM53C, GFPT1, CSTF3, NTRK2, GPR82, SYAP1, STIP1, DDX50, CACNA1A, EMC4, GOSR1, TRIM27, MTX2, TXN2, CCL4L2, SKIL, TSFM, PDE8B, PSMD14, PITPNB, ZNF518A, WBP11, JUN, CCND3, FARSA, SDF2, RRP9, TM4SF1, EIF2S3, MIA3, RGS12, ARL6IP6, TGS1, HNRNPL, AP1M1, NBPF14, ASF1A, ATAD1, AKAP8L, FAM204A, POMGNT2, HNRNPD, ASB3, TOMM20, CCAR1, FAM133A, KIAA1143, PSTK, PRPF40A, STK4, RNF138, FIP1L1, THUMPD1, SYT17, DDX59, RAB5C, ISG20L2, KLHL7, CCDC59, GSTT2B, NUCB2, ENHO, SMAP1, ECSIT, MAPRE1, MYCBP2, PLPPR5, HMGN5, CNTFR, NCAM2, PSMD6, MRPS30, EIF4EBP1, PPP2R2A, CMTM8, YAF2, CRTAC1, NOP58, TIAM2, NHLRC2, RBAK-RBAKDN, PHB2, LRRC8A, PLAT, TSG101, ACD, NAV1, PSMD3, RPN2, NFKBIA, ZNF24, ZNF90, CKS2, CALR, RASGEF1B, CEP85L, PPM1G, TRMT10A, CCDC12, TIPRL, SRSF2, LHFPL3, EIF2A, RPF2, PDCD2, OAT, GTPBP4, CDC42EP3, CADM3, RUNDC1, TXLNG, PCMT1, G0S2, PLEKHO1, MACROD2, SLC25A33, FARP2, MLEC, UPF2, CCL3, CXCL8, SUCLG1, GABPB1, GRHPR, NCK1, VWC2, ZDHHC6, MAF1, AKAP17A, MMADHC, CDK12, RNF145, BTG3, BRD4, MYOM2, RNF168, XRN2, ABL2, RAD23B, RSRC1, BYSL, TASOR2, EPRS1, OAS3, SELENOS, ATG101, PARL, BEST1, SNRPA1, FDFT1, XRCC6, MRPS10, ZC3H7A, FGFBP3, PHLDA1, DUSP4, RFX1, MRPL18, RNF216, ABCE1, PPIG, CCDC186, CD82, PSMD2, MFSD11, SNRPB2, PGM2L1, UBXN2A, ERRFI1, NOL10, KIF20B, RLF, CEBPZ, SNORC, IFI6, KRR1, SLC39A10, IER3IP1, SLC35B2, IL17RB, CSPG5, WDR43, PTRH2, EPHB1, BRD2, MEAF6, GALNT13, RIMS1, ANKRA2, BAG6, SLC35F1, GTF2F1, DUSP1, ZC2HC1A, PLAAT1, ARL5A, TDG, SPOP, ASCC1, TUBB2A, FOXO3, AZGP1, CENPF, MRPL32, RPP30, NFKBIL1, HLA-DRB5, DEK, RAD1, BEND5, TUT7, SYNCRIP, ADAMTS6, THSD7A, GRB14, CTBP2, KIF5A, PGAM1, IDH1, PTPRT, RAB18, SRRM2, TOMM40, DGKI, COL11A1, UFC1, PRCP, EIF3E, EBP, PABPC4, APMAP, CDC27, ATRNL1, BLOC1S4, UPF3B, UBE2I, HSPH1, SNRNP27, PSMD12, RGS2, LYRM1, MTDH, CD83, SMC2, LAMA4, VPS51, TFB1M, ZNF37A, SMC1A, EML4, PDLIM3, PMS1, TMED2, MARCKS, CCND1, HNRNPAB, ARID4B, IFIT1, SHOC2, UBE2E2, SAR1A, LMAN2, PLEKHA3, KLHDC3, PRPF19, ZNF148, COQ7, USF1, SPTY2D1, GLUD1, USP51, NXT2, LAPTM4A, BCR, PSMD4, ALDH9A1, VXN, TLE1, TUSC3, OS9, SRSF1, INTS6, ZNF136, SLC8A1, TTC9B, AKAP13, AP3M1, CCDC174, PUS3, EIF3D, SOX5, GPANK1, DUSP6, SREK1IP1, CIT, HNRNPF, AAMP, PLPP4, ARID5B, DNAJB11, RBM22, ST3GAL5, SPACDR, GDI2, MRPL50, TUBGCP2, PPP4R2, RAB31, HERC5, RNF5, TPM1, CTHRC1, MRPS6, LIMS2, DNAJB9, DCTPP1, ZNF830, SRPK1, DMD, ABCF1, ATF3, KLF10, LMO3, PCDH7, LY6E, HSD17B11, CLINT1, STARD10, FAM89A, HSPA9, DNAJB1, HOOK2, TARS1, RIPPLY2, UBE2Q2, PPIL3, ACTR3, IVNS1ABP, ARHGAP12, PLEKHH2, SRSF10, RARS2, MINDY2, RBM23, TSC22D2, GADD45G, MRPS7, RSL24D1, ERLEC1, KHDC4, NUP42, PNPLA8, DARS1, ILDR2, USP15, SUDS3, R3HDM2, PPP1R11, MPHOSPH10, DYNC1LI1, NAP1L1, YME1L1, CRK, CHST11, THBS2, STAG2, DNAJB6, PFDN4, SLTM, TENT5A, SERBP1, DGUOK, EXOC6, ELP5, EGR3, XRCC4, FRA10AC1, LRRK2, CREBRF, NR4A3, DNTTIP2, ZSWIM7, BUD23, VPS72, FYB1, RRP15, PRPF38A, UAP1, IRF1, SGMS1, PSMD11, MYT1, ZCCHC7, SLU7, GGH, PPIL4, NIPBL, USP3, NAE1, C2orf69, ACTR6, PSPC1, GPHRA, RFK, TFPI, UBE2J1, MRPS18B, MAN1A2, SRSF8, PRIM1, TAP1, FOSB, ZMIZ1, C9orf78, HNRNPC, HSPA14, IL1B, OARD1, EXOSC1, PSMA4, B3GAT2, TMED9, HSF1, FOS, TUBG1, YIF1A, BMP7, IFIT3, SCFD2, NABP2, EIF3A, CDV3, TBPL1, SYNRG, NR4A1, SSB, JUNB, BCL2A1, NFKBIE, RBM17, UBR2, CMBL, BID, TKT, BTBD8, ELOVL4, RAB5IF, CWC25, RCE1, HSDL1, NUFIP2, LRRN3, SCAF8, MMUT, BORCS7, PRRC2C, SERPINE1, CACYBP, METAP2, FAHD1, PFDN2, IER2, EXOG, RNF114, CCT6A, HMGA1, MORC3, SAP30, TRMT10C, GTF2B, FAM184A, RRAGA, ELAVL1, COG2, PRPF3, OLR1, DKC1, ATP2B1, CSTPP1, LEPROTL1, IRF7, C1D, YIPF3, UTP23, CCNG2, CFAP298, UTP11, PLK2, CIAPIN1, MPPED2, CCT5, GAD1, SH3D19, CORO1C, AFAP1L2, LRP6, UBXN4, PRDX4, NUDT10, CETN3, ZNF33A, SPON2, RGS16, POLR3D, NT5E, IL1RAP, POLR2A, CHMP5, VDAC3, IMP3, HMGXB4, ZNF562, PRXL2A, C3orf38, GSTM3, UBQLN2, PBRM1, LRP1, NIPA2, PDLIM1, CHPF, PTP4A1, RAB5A, POLR1F, MRPL4, ZNF326, RGCC, DCLRE1C, RND1, CCT7, STMN2, LMO1, GADD45B, SLITRK2, HSPD1, CHL1, YTHDF2, ARHGAP24, TMEM263, WDR33, CSKMT, PES1, WDR54, SRPX, SSR2, SF3B5, EIF1B, HIKESHI, POLE3, TMEM45A, PRKCA, NFE2L2, SPNS1, ATXN7L3B, RAD51C, NLGN3, FRG1, CDC40, HEY2, EGR2, CHRM3, HDIP1, AKIRIN2, SDF4, P2RX7, CNKSR3, SLC39A7, WDR70, PLPP5, SDHB, ASNSD1, CDC5L, NR4A2, GSPT2, RBM8A, CACUL1, TRIO, MBOAT2, C11orf96, ZC3H15, AUP1, AKAP7, PTBP1, POLR3GL, BRINP3, NSA2, RPAP2, TFAM, PRPF38B, ZNF143, TOPORS, PHF3, PDLIM5, EPC1, PRDX3, SYF2, TET1, CEP57, CENPW, GPATCH2, MLLT3, RNF157, EIF3J, MCMBP, GNB4, FAM32A, THRAP3, MOB4, TOR1AIP1, ZNF207, CWC15, KCND2, PRRC2A, PGM3, ASCC3, TUBB4B, MARCHF5, CCT8, BRD7, AHSA1, PDIA3, PYGO1, MPZL1, CNTN1, CDKN2AIP, BUB3, RWDD4, EPC2, FAM76B, DDX24, B4GALT3, TRIM44, HPF1, CPNE1, TOX4, YIPF4, FAF2, TMX1, UFL1, ZNF639, DUSP12, EAPP, CCDC47, HELZ, SPATC1L, NAA35, ST3GAL6, RASL11B, LRATD1, CYP20A1, NME7, INTS12, CHMP1B, NKIRAS1, LRRC59, PGK1, UNC50, SELENOT, UTP4, LYSMD2, NCBP2, H2BC21, TBCC, TNF, GPR85, NDUFAF4, TTC9C, PPA1, BTF3L4, MKI67, STK17A, NXT1, POLR2H, RPRD1A, HSPA1A, REL, C1orf21, SLC35B1, SMAD1, STK17B, SYT1, RASAL2, SAFB2, ARHGAP42, MCL1, RNF115, SF3B4, SRP72, FAM133B, FEM1A, RSL1D1, OTUD1, POU2F2, TCP1, NOB1, PPHLN1, HLA-B, SULF2, DEGS1, CACNA2D1, CYRIB, HEY1, MICU1, CCL3L3, DNAJA2, ORC4, CCNH, GRPEL1, KIF5B, WAPL, XPA, HSP90B1, SRGAP2C, ID2, CISD1, TXNL1, PHB1, HSPA6, SEPTIN6, TSPYL4, PPP1R15A, SLC2A13, ENDOV, KHDRBS1, EHBP1, ALG8, LKAAEAR1, MINPP1, IGSF21, PWP1, PEG3, KLF6, MRPS28, LSM12, DCAF7, BACH1, BAMBI, ARL5B, SOX3, TMX4, GNB5, LUZP2, PCF11, VGLL4, ARL14EP, NR2F1, HLA-A, CCDC167, GNPDA2, TM9SF3, HLA-C, NOP56, ARMC12, COIL, ANXA6, CCNB1IP1, VDAC2, NKD1, RELA, EIF2AK2, ATRX, PPIL1, ATF7IP2, LHX2, DDX21, FUT9, CITED2, POU3F3, LIX1L, GULP1, CFAP20, MAFB, ADGRB3, FGFR1, WAC, BMPR2, HADHA, CALCRL, PHACTR3, DNAJC1, KATNBL1, SCN9A, SUPT4H1, PUM3, ADGRG1, H4C3, MYO5A, RAB11A, STOML2, SRGAP2B, PID1, PPFIA2, SCAMP1, ZNF426, HAX1, BTAF1, POLR1C, ARID5A, WDR46, TMX2, SEL1L3, NSG1
Column: ADVS-12-2406624-s002.xlsx-Table_S2-Unnamed_14

Genes (929): TMX1, SOX9, MGLL, CNN3, RRAGA, SRPX, NR3C1, SUGT1, UBXN4, CCN1, FGFR1, AKAP8L, HMBOX1, DPCD, BBX, LAMTOR5, ARMC10, MYBPC1, LONRF1, TMEM115, HIF3A, AGPAT5, GFAP, SPCS2, ATP1B2, ZNF302, FZD3, PWP1, PGRMC2, LRRC41, UNC50, CETN2, NPRL3, ATRAID, NOB1, TMEM60, MSI2, RARRES2, FAM229B, ADM, JAM2, SPACA9, CNOT2, BCLAF1, RSL1D1, RNF187, REXO2, MRPL40, ECSIT, RCAN1, DEGS1, HS2ST1, SPARC, RAB7A, LRIF1, RARA, AKAP9, ATP2B4, RNF167, FOXO1, MIF, MRPS5, SCOC, CTTN, TMEM42, EPRS1, TMEM205, CLDN12, F3, CA12, PCDHB9, CDC16, FNDC4, SGCE, VGLL4, EHD2, ASPH, NDUFS4, MED6, SLC39A14, CIRBP, TENT5A, SLC4A3, TMEM67, FLNA, MRPS18A, SPAG7, SBDS, AKAP8, SOX15, RGS6, COQ8B, GLRB, CABIN1, GTF2IRD2, LRIG1, AMZ2, PCMT1, ZHX1, OCIAD2, STAT3, ZNF205, RIC8A, CALCOCO1, GABARAPL2, SMIM15, PEBP1, TMEM230, ZBTB43, DSTN, ZNF227, ARL1, NAT14, DIO2, FAM32A, GFPT2, COL6A2, CDC50A, VEGFA, ISCA1, TM9SF4, GADD45G, PRR14, PRMT2, GET1, UNC45A, TBCC, NDUFB5, KBTBD11, RNF139, WDR54, MRPL27, NGDN, CA11, VPS51, MYNN, IL1RAP, NFIC, SDC2, SWI5, ARHGAP21, LMNA, FBXO17, EIF4H, WBP2, IRF2BPL, PROX1, NME7, KDM3A, KCNMB4, DOK5, PDLIM3, DUSP14, CDADC1, NRN1, PJA2, TOB1, XRRA1, LARP6, SNAPC3, SPARCL1, MAN1B1, HEPN1, PPP2R1A, CAPNS1, KXD1, MXRA7, MAPT, UROD, LIFR, FNBP4, THAP3, MYADM, MED31, CCDC59, TMEM25, MAF1, MLLT1, ZNF226, SLC25A26, MAP3K13, PDZD2, GLIS3, YIPF6, PLOD1, ZNF274, DNAL4, NMD3, SUN1, RCN1, CAMLG, GAP43, AQP4, TARS3, RO60, PLEKHA3, CRK, LSM14A, ARHGEF10, DAAM1, GPC1, RPF2, FBXL12, ETFDH, BOC, TMEM59L, ZNHIT3, TNPO1, PDPN, GRAMD2B, TRIM9, TRMT10C, ALKBH5, CNTNAP3B, HNRNPC, AIMP1, FBXW7, NEDD9, COPS8, DYNC2I1, MED4, SMIM7, ZDHHC4, DCLK1, KRR1, ZNF426, VOPP1, KDM5B, ITM2C, ERF, SSPN, WEE1, AASDH, FJX1, ZNF677, EMC4, ATF6B, TTLL7, SPIDR, TULP3, LGALS3BP, ERGIC2, MORF4L2, TRAPPC2B, CDKN1B, IGFBP2, CAMK2B, LOX, OTUD7B, SMOX, ING1, PDLIM2, COPS7A, FNDC3A, EFEMP2, WLS, RASD1, PPP1CB, DPF2, GOPC, TMCO1, WDR13, TWSG1, ST13, ARL4C, ALDOC, SDF4, SYTL2, PHF1, CAMK2N1, ENDOV, AK6, FUNDC1, TRIM2, FBXO32, ZNF430, FAM228B, ZNF791, MLF1, SLC25A4, CDC73, DDX41, CETN3, EIF1B, CYB5D2, EXOC7, RAB6A, TNRC6A, TM2D1, TSLIG3C, TMEM106B, ME1, DYNC2LI1, SF1, MYDGF, PURB, CSRP2, SMS, MAPK1IP1L, EMC2, SDCBP2, CARS1, BSDC1, BOLA1, MRPS18B, CITED1, MAT2A, PDRG1, PDCD7, DPM1, GNG12, SLC9D1, ZNF573, FBXO3, CHPF, ISCA2, MED17, HADHB, ENO2, GPAT4, BRD2, RB1CC1, KDELR1, PLD3, PIGH, MOSPD3, SUMF2, PDE4DIP, HMG20B, UPF3A, DCTN6, MT3, GOLGA7, ZFYVE21, BCL6, TRAPPC4, NDRG4, ELOF1, CDC37L1, KDSR, TIMM9, AK4, ACTR10, COXFA4L2, FAM174A, MTFR1L, PPP3CA, HERPUD2, CNBP, CCDC106, UAP1, CRELD1, TMED1, NOL3, CELF1, PTPRD, C1R, FKBP9, RAB5B, MAGED2, SRSF1, RETREG2, POLR1F, DMRTA2, SALL1, FOXO3, TERF2IP, WDR83, PEX13, RFXANK, PCID2, CPE, DYNC1I2, SAMD4A, SEC14L2, ZDHHC9, TECR, SMIM3, GAS7, CHMP2A, TGFB1I1, MAP1LC3A, SH3BGR, RBM48, RSBN1, CD151, TOB2, ING4, ZNF395, SMIM30, UBE2H, SGCB, RNF11, RORA, WDR74, RETREG1, CHI3L1, NDRG1, RNF5, ACLY, FBLIM1, CD163L1, PCYOX1, RNF24, ZNF12, TFG, UBA1, GPANK1, ARMCX3, PPM1B, OSMR, PNPLA8, OFD1, CHPT1, JAG1, NR2F6, TIMP4, HYCC1, PDGFC, GNAS, GLO1, PPIL4, KIDINS220, TMEM41A, KCTD6, TSPAN31, KLHDC2, CRISPLD1, ASH1L, EMP1, SDF2, LOXL2, PRDX4, PPP4R3B, MAGEH1, NFIX, PNISR, KAZN, TARS1, ZC3H6, OS9, ZFTRAF1, SMAD5, FKBP10, DEAF1, FUNDC2, AZIN1, BLOC1S4, ZSCAN26, LGALS3, U2AF1L4, GOSR1, DEXI, PHLDA3, BNIP3L, SERPINH1, AARS1, TXNDC15, SMYD2, TMEM45A, APP, CNPY4, PKIG, ALG5, MOAP1, CFL2, S100A16, SNW1, JAM3, ZNF181, TMED4, IFT38, KCTD3, MBIP, GAN, ZFP90, ARMCX1, SNAPC2, NEK6, FAM20C, RBFOX2, CRYAB, GLG1, SDC4, DPYSL2, RING1, SRP54, SOX2, EFHC1, MSX1, RSAD1, ORC4, ZNF721, CTSF, GALNT11, UBE2E1, TXN2, CLIP3, SPAG16, POLI, BRD4, HOOK2, PRPF6, DNAJB6, BAIAP2, TCEAL9, DKK3, NTRK2, MRPS30, MPLKIP, KLHDC10, MED16, METAP2, TMEM263, PLEKHA4, STC2, TMEM9, CADM1, NIPSNAP2, GRB10, AMD1, TNFAIP1, TPD52, RNF146, BEND5, YJU2B, GPR37, ZNF358, HILPDA, ACTR1B, TMUB2, CRCP, MED10, YJU2, CLIC4, ING2, YBX3, SLC4A1AP, SNAPIN, FRMD3, DRG1, CDC42EP1, EPAS1, PITPNC1, SLC5A3, CALD1, PPFIBP1, ESF1, CNOT7, SSBP2, ABCE1, METTL23, TBC1D23, TNC, ZNF708, ATP6V1D, BRD3OS, ENO1, UTP23, ZNF576, PLPP3, FAM162A, MRPS17, RAD23A, TOM1L2, SULF2, RAB11B, ELP2, MAP2K7, GATAD1, MCHR1, NFASC, BCAS2, PDK1, ZNF608, ZNF160, CD47, USP11, ATP6V1H, BBS2, RIDA, CDK16, OLFM1, TNIK, HEPACAM, ASNS, NFE2L2, BTG3, EGLN3, TSC22D1, WHR1, ARPP19, AKAP12, TMEM100, MRPS35, NMB, PIP4P2, LRRC8A, SLC35A5, KMT2E, SAFB2, FLCN, MKRN1, TOX4, CTDSP2, EIF5, OTUB1, EEF1AKMT3, PHF23, HSF1, WIPF2, POLR2H, PRKCSH, PHB1, CFAP36, TPST1, TIMM21, CSNK1A1, TIMP3, CEP20, SCAMP3, ESD, EFEMP1, TRIO, SF3A1, CLPTM1, TMED10, ANKMY2, ARID5B, EBAG9, AK2, RHOU, BNIP3, PRUNE2, TMEM43, FSTL1, TRMT11, LYRM2, OBSL1, PGM2L1, SLC25A36, FBXO44, NRSN2, IMMP2L, SPOCD1, SMARCB1, BTF3L4, PAM, KLHL24, HSPA9, FERMT2, TUBB6, IAH1, DAPK3, SEPTIN9, ZNF224, EFNB3, TNRC6B, ARID4B, PTGR1, METTL26, GGPS1, GPRC5B, PGM1, TM2D3, SEC23A, CLDND1, TUBG2, MFGE8, ANGPTL4, ARSJ, TLE1, TBPL1, PHAX, FXR1, UFM1, AHCYL1, FKBP7, ZSCAN18, TAF7, BZW1, YTHDF2, LPL, RBM22, OCIAD1, VRK3, ZNF207, WBP4, KLHL28, CIRSR, ACSS3, ZC2HC1A, MPHOSPH8, RGS17, ARRDC3, NUMBL, SAP30BP, AAMP, CNIH3, HSPA2, SYNPO, ZFAND2A, SCG2, MAP1B, SOCS2, PRCP, TTC19, MANBAL, NXPH4, CLNS1A, CAMK2D, NNMT, TCEA1, ZNF148, FOXG1, ZBTB16, DNAJB9, SYT11, TMEM87A, MRPL10, SETBP1, MRPS31, KRIT1, XAB2, IMP3, MED11, TXLNG, MLH3, CAV1, TRIP6, INSIG2, WDR45B, MSRA, TTC32, ABCD4, RTL8A, CMAS, CCNB1IP1, TFPI, EAPP, IGFBP5, TRIM47, COL6A1, SEZ6L2, CAPN2, PGK1, IFT57, ZFHX4, SAT2, MMUT, LMAN1, ZNF766, NT5C3A, LYRM9, DNAH11, PCOLCE2, SEC22A, METTL5, NAB2, PAPOLA, TMEM41B, CNOT4, SRSF8, ARPC1A, NDRG2, DNAJB2, UFSP2, OXR1, PKD1, NDUFS2, NGLY1, PTGES3, TTLL4, TSHZ2, STK39, EYA2, DHX40, RBBP6, TMEM14A, CSNK1E, CCDC90B, RBM7, SLC75A1, GANAB, MICU3, PLA2G12A, ASNSD1, ATF2, TPPP3, CLN5, MRPS6, AFF4, LNPK, SPRY2, TMED2, YIPF3, PLRG1, DDIT3, PFKP, MTCH1, PEX2, NIM1K, ACTG1, PSPH, KEAP1, SPOCK1, CD9, PGAM1, ING5, CXCL14, FEM1C, SPTSSA, ARHGEF26, ARB2A, CPD, BET1, CEP95, VAMP2, PCNP, CLU, DOCK7, HSPA5, NFKBIL1, MED30, AVIL, ACTN1, PMPCB, CCDC47, RNF10, ZNF292, ARL4D, CEP164, ZNF830, NARF, PLPBP, SCG5, ERGIC3, HACL2, HAX1, CPNE3, INTS12, GADD45A, POLR2C, PREPL, KMT5B, LMAN2, SNX21, TCTN1, BOD1, FAM219A, ATRX, PTPRF, SHMT2, C1S, DHCR7, RAB3GAP2, ZFAND3, SMAD1, B4GAT1, COQ5, ASB8, NR2F1, DTNA, IMPA1, ERRFI1, PMM1, IMPDH2, SLC38A1, FOXK1, ALDH6A1, INAFM1, SPART, TSEN34, PLOD3, SURF6, PPP2CB, GPI, DARS1, DNAJC19, PEA15, MT1X, KIAA1191, FBXO21, RNF114, CDH11, DTX3, CA9, AEBP1, SAMD4B, NPEPPS, SLC16A1, ARFIP2, NUDT4, MGRN1, MT1M, USE1, WASL, KCNE4, PLOD2, BCAR1, POM121C, LAMTOR3, ZBTB10, SRP68, ZNF790, P4HTM, NPTX2, RCHY1, EGFR, USP47, MAD2L1BP, NDUFA5, ATXN7L3B, DPY30, GSPT2, ARHGEF2, IGFBP3, PCOLCE, DLG1, SEC63, RAB9A, FAHD1, SNAPC1, ZNF24, PMP22, LTBP3, CRYZ, PPP1R16A, CERS5
Column: ADVS-12-2406624-s002.xlsx-Table_S2-Unnamed_15

Genes (260): ZNF521, APP, AOPEP, MATN2, PLCG1, PALM2AKAP2, MYH14, TPPP, KCNJ10, LMTK1, CREB5, ZFHX4, MTMR7, ARFGEF3, RAB30, SOBP, PCBP4, DPF3, SASH1, CALD1, PROX1, COBL, MYO10, PPP1R16B, FBN1, SLC6A8, APBB1, KCTD8, CDH19, AK5, PODXL2, PEX5L, DNAJC6, RTKN, MAP7, MFAP3L, SLAIN1, EPB41L1, KIF3A, ADD3, OLIG1, FBXL7, MXI1, CNKSR3, NLGN3, CPT1C, JAM3, LRRC1, KLHL4, OTUD7A, FAM171B, FGFR2, MAP1B, KIF21A, LRRN2, ZNF708, TENM3, SGCE, EDIL3, TYRO3, IGSF11, COL16A1, MYRF, CADM4, SLC22A17, FAM13C, HEPACAM, FAM222A, HIPK2, THBS2, FAM181B, PCDH17, SH3GL3, HHIP, PGAP1, HEPN1, GRB10, GSTA4, SEZ6L2, ANKIB1, SCG5, ARHGEF26, ATL1, FAM124A, KIF6, SHROOM4, SEMA6A, PHGDH, CYP27A1, DDR1, CSPG5, GPR137C, KCNH8, RALGPS1, PTPN13, LRRTM3, ENAH, CMTM4, ADAM23, ANO4, SOX2, MARK1, ESRRG, PKP4, VIPR2, ROBO1, FZD3, ASXL3, AHI1, BRSK1, KIRREL3, NTNG1, PPP2R3A, PCSK6, ABCA2, CNTN2, COL4A5, DPYSL5, STK39, PLPP3, IGF2BP3, TJP1, DOCK1, LRP2, RNF157, MBOAT2, CHADL, THSD7A, MPDZ, WHRN, BCAS1, DSEL, SREBF2, ATP8A1, SYT11, BBS2, PTN, WSCD1, CTTN, LSS, NCKAP1, TSPAN5, TECPR2, SOX8, NFASC, HCN2, RHOU, KIF1A, RNF180, PLEKHH1, CORO2B, NKAIN2, POU3F3, RETREG1, ERBB3, ENOX1, SLCO3A1, PTPRF, PLXNB1, JAM2, ANK3, SYNJ2, FAM169A, PIEZO2, THRA, ITGB8, TPST1, ANGPTL2, GPM6B, HS3ST5, NEO1, ANLN, DYNC2H1, ZNF608, TJP2, ZNF536, RIC3, SORCS2, SRCIN1, GPSM2, SOX13, NOVA2, MAP1A, APC2, HECW2, FIGN, BCL7A, SRPK2, SERPINE2, BCHE, CEP97, FAIM2, KLHL32, LRRC4B, EVI5L, CDC42BPA, ACTN2, DIXDC1, IFT172, SLC13A3, PPP2R2B, NCKAP5, TMTC2, TMCC2, SLC5A11, RNF144A, FOLH1, PDE1C, TRIM2, GPR37, PREX2, SMAD1, CHN1, CNTNAP4, KIF5C, ELAVL3, TTLL11, BACH2, COLGALT2, SEPTIN8, KIAA1958, OTUD7B, WASF3, C10orf90, CERCAM, NECAB1, BAALC, MEGF10, EEIG1, IQCJ-SCHIP1, UNC5C, UGT8, FUT9, ABCA8, ADCY5, NRXN3, SLC24A2, SESTD1, ST18, IQCK, OLIG2, AMER2, CDH2, TTLL7, MEIS1, GPRC5B, FA2H, GRM3, RAB11FIP4, DENND2A, ATP10B, PLPPR1, ADARB2, LIMCH1, EFS, STOX2, SEMA3B, ARHGAP23, B3GAT1, LRP6
Column: ADVS-12-2406624-s002.xlsx-Table_S2-Unnamed_16

Paper: PMC11831569 (part 4 of 10)
